Paper: PMC10834545
Gene lists read by software from the paper's tables and supplementary files (Rummagene). Names were converted to human gene symbols, whatever the organism studied; row order is not kept.

Column: 41419_2024_6469_MOESM2_ESM.docx-3-Gene
Genes (6): FSTL3 MYC HIF1A IDO1 CD274 ACTB
